Paper: PMC10629550 (part 2 of 2)
Source: Rummagene, which extracts columns of genes from supplementary tables. Genes are given as human symbols even where the study used another organism, and not in the table's order.

Column: pnas.2301250120.sd01.xlsx-Dataset_S1-Dataset_S1_Proteins_identified_by_LC-MS_MS_based_proteomics_in_skeletal_muscle
Caption: Dataset S01 (XLSX)  Click here for additional data file
Genes (1627): TIMCC, DNM2, UBXN1, RBP4, HNRNPL, IDH3G, NDUFB11, PMPCB, PES1, PMPCA, BCAP31, DLD, S100A1, CAT, MYH14, CKB, CACYBP, SOD2, LIMCH1, AARS1, COL1A2, CNBP, PCBP2, RAB17, COL14A1, AHNAK2, PEX19, GAMT, CLU, SETD7, ADHFE1, SELENBP1, GYG1, PDHB, PIN1, RPL23, NDUFAB1, BPGM, NDUFS1, AKR1C4, PGRMC2, CAST, SEPTIN8, NDUFA13, GABRR1, MAP2K1, SSR3, TUBA1B, NDRG1, ACTC1, CA3, GRHPR, UBE2D1, TGFBI, TECR, CPT1B, CAPNS1, C1QBP, TPI1, TOM1, EHBP1L1, GUK1, RPS14, OXCT1, SURF4, ACSL1, FERMT2, CCT3, MYL6, TNPO1, DLST, SLC37A4, RPL13A, APOH, RPS5, C3, FGB, H1-5, FSCN1, ACAT1, ATP6V1B2, PSMD3, NIT2, RCN3, TCP1, FABP5, ORM1, AKR1B1, APRT, LCP1, TPP2, TNNC2, EPHX1, CMYA5, NPM1, RMDN1, PCOLCE, OSBP, MSN, RPS27L, CAP1, CDC37, BOLA2B, CRELD1, CTTN, CANX, FLNB, LDHB, ANKRD44, GNB2, COTL1, EIF6, NDUFA11, UQCRQ, RAB18, BZW1, HNRNPA1, IARS2, MAPK12, DEK, SUCLA2, PCNP, NDUFS6, SRSF3, PGLS, SLC25A6, PADI2, PRDX6, UBR4, SERPINA1, YWHAE, COPS2, PPIB, SRSF2, ALDH6A1, APEX1, GSTO1, RPL18, AP1B1, RALA, APEH, DYNLL1, SPTBN1, CASQ2, LAMB2, USP15, ATP1A1, HYOU1, PSMD9, IPO7, STAM, CSTB, PHKG1, SERPINH1, PPP1CA, CHCHD2, CUTA, HACD1, KPNB1, TKFC, TOLLIP, CAMK2D, AHCYL1, COMT, MAPRE1, SUCLG1, MIF, COPS7A, HSPB6, EIF3G, PSMB5, TLN2, PPP1R14B, LAMB1, PGM3, SEPHS1, MTCH2, RAB1B, NPC2, HIKESHI, DSTN, MAP1A, TXNL1, PCMT1, RTN4, VBP1, MT-ND4, CAVIN2, SERPIND1, TPM1, TAGLN2, PPP3R1, PGM1, RBM25, SRL, BANF1, HSPA8, PRMT5, HNRNPR, SDHC, CNPY2, PGP, FBN2, ARFGAP1, DHRS7B, PGPEP1, TMED10, SFRP2, UBE2D2, RPL19, DCN, CARS1, LDHA, ARPC1B, MB, CD36, MYH1, OLA1, PTGR2, PPP1R14C, CAND1, PTMA, STAC3, HNRNPH3, PSMB7, ATP5F1D, PFDN6, EEF1D, EEA1, HSPB8, MYOM1, HNMT, RPL15, MAPK3, RPL4, ATP1B1, EEF1G, TUBB2B, WDR1, TUBB, PFN2, EPM2A, CCT7, RPL27, MYOT, PGK1, PSMC6, RPS19, VAPB, LAMA2, PYCR1, MYOM2, SYNCRIP, GHITM, HK2, SYPL1, ACSS2, UCHL3, IMPDH2, RPIA, IBA57, MARS1, CAV1, YWHAB, PNPO, NEDD8, STIM1, ACTN3, TNNI1, ATP1A2, LXN, CD81, BSG, HRC, ACTA1, PFKM, ARPC1A, RPS3, VAMP3, STOM, EFHD2, COPS5, FKBP3, KLHL40, ETF1, NDUFA3, SH3BGR, RPL10, S100A13, TIMM8B, NDUFS5, ACADVL, JPH2, COQ8A, SEC31A, GNB1, SNX1, MT-CO2, AHSG, COPE, DDT, H3C12, MYBPC2, PLIN4, ACTG1, NME2, NDUFV2, SOD1, NDUFS4, UBA1, MTAP, SIRT5, ELOC, CLIC4, ANXA4, UBE2N, TNS1, SERPING1, RRBP1, DAG1, UQCRB, CD59, GALM, CAVIN3, MBNL1, HSP90AA1, AP2B1, MT-ATP6, GRN, ATP5ME, APOA4, TARS1, SMCHD1, PSMD2, MAVS, NSUN2, GBE1, SLC25A4, PSMD5, TPM3, SBDS, ZNF518A, SEPTIN9, H3C15, EIF4E, ENO1, PYGM, AMPD1, MYBPC1, ANXA1, FIS1, RANBP1, SSBP1, F12, H2BC12, COX5A, DDX19B, EIF5A, TRIP10, CSE1L, GORASP2, MAP3K7CL, MAP3K20, FHL1, GMFB, SFPQ, STAT1, ANXA5, H3-3A, FKBP1A, RPL3, PLGRKT, RPL12, TIMM8A, ASPH, ENSA, BZW2, ISOC2, PPP2CA, GYS1, PSMD14, HMGB2, VCL, UBAP2, NDUFS8, MYL4, ST13, KYAT3, TNXB, TUBA4A, EIF5B, CAPZA2, PPIL1, ATOX1, NDUFA12, FABP4, UBE2G1, MYL5, FITM1, PLCD4, NIBAN1, MT-ATP8, UNC45B, TUFM, SOD3, PCLO, SUB1, PSMA3, ACTA2, MYO1C, TNNT1, SPEG, MYOM3, LARS1, HP, CYB5R1, UBQLN2, FHOD1, PLG, UQCRC1, TBCA, RPS27A, DPYSL3, MYH11, LRRFIP1, RPS15A, C1S, POSTN, DDX39B, HSPB7, RPL14, RACK1, FN1, RHOC, OTOGL, PSMD11, MYH10, MYDGF, SNX2, ACAD9, HADHB, CAND2, CLIC5, HIBADH, SNRPF, SAMM50, ITIH4, ENO3, RNASE4, KGD4, LTBP4, CLEC3B, NRAP, DLAT, ACTR1A, PTPN11, TNC, RPL27A, CTNNB1, ENO2, RPS24, FARSB, RPS8, RPL11, CILP, XIRP1, S100A16, PSPC1, FAM114A2, TMEM43, PGM5, LRRC20, TRIM54, SLC25A11, RPS15, PDLIM3, RCN2, PPME1, GNAI2, YWHAG, ADI1, COPS8, NCAM1, TCAP, ILF2, DDX3X, SERBP1, PRDX3, ARF4, GCDH, EIF4H, HNRNPD, HMGCL, CUL5, RPL21, NAPA, HINT2, CYC1, EIF3L, RBM24, PCYOX1, PI16, DYNLL2, TLN1, THRAP3, COX6C, RPLP1, CD9, RUVBL1, DMAC2L, YWHAH, ITGA7, TMED2, TMEM38A, SGCB, LTA4H, CALD1, TAPBP, DCTN2, AIMP1, COBL, FSTL1, DBI, PSMD12, LDHD, PGD, NQO2, UQCRC2, RPL9, FNTA, KERA, NIPSNAP2, GPX4, GC, SND1, ACAT2, CDC42, RAB7A, VPS35, PTGDS, COL1A1, RPS6, PICALM, CRKL, EPDR1, OBSCN, SLC25A24, TGM2, MYLK, OXSR1, EIF3D, MYH9, ITGB1BP2, ETFDH, DPP3, SGCG, VIM, VASP, DNAJB4, COL3A1, PDCL3, PC, PTRH2, RUVBL2, EHD1, APOO, MARCKS, PFN1, TPT1, HSPE1, PRXL2B, PDIA4, OAS1, RNPEP, VKORC1, A1BG, LRRC59, PSMD4, SYPL2, NDUFA5, PERM1, ACADSB, IQGAP1, MGST3, BIN1, CDH13, ATP5PB, PRKAA2, RPL7, HTRA1, COL15A1, NDUFC2, GFPT1, TPK1, RCSD1, GET3, SARS1, HUWE1, RARS1, IFI30, ALDH9A1, PSMD6, PTER, LGALS1, COPS9, ACTR3, IGF2, TMEM38B, ALDH3A2, MTPN, KLC1, SRSF7, PROB1, RNH1, ERH, TMED4, NDUFS2, PAFAH1B2, YBX1, UBE2K, PGM2L1, MFAP4, MPC1, OTUB1, HSPB3, CMPK1, RPL17, BTF3, SMPDL3B, HSD17B10, ESYT1, RPN2, NSFL1C, DHX9, MAPK1, PA2G4, DNAJA4, COX5B, APOC3, QDPR, CFH, PFKL, DDX1, MCEE, ADIRF, TUBA8, S100A2, COPS4, TMEM263, CRYZ, SEPTIN2, IVD, PPP1R2, MT-ND2, MYH8, AARSD1, UROD, HAUS3, TTN, MVP, IMMT, NAALADL2, SNRPA, PALLD, MPI, CAPN3, LMOD2, ALAD, KHDRBS1, RHOA, CASQ1, TIPRL, TXNDC17, YWHAZ, ANP32A, NDUFV3, CACNA1S, MAPT, SAR1A, VDAC1, OPTN, TUBA1A, DECR1, CCAR2, H2AX, PRELP, EIF5, NACA, DNM1L, PSMA7, BDP1, AIFM1, LZIC, RPS20, PSMD13, STBD1, LAMA5, SLC16A1, SCCPDH, PRKCSH, MRI1, RPS7, PZP, GPHN, EZR, AKR7A2, GDI2, TPPP3, PEPD, GPT, GSR, RRAD, CCT5, DPYSL2, NAXD, CLTB, TSPO, HNRNPH1, RBM8A, SPARC, RAB11A, NDUFA2, HSPA2, PSME2, NDUFB9, RPN1, MICU2, NDUFV1, IDH3A, CAPG, CP, FBLN5, HMGB1, DDX17, SUMO2, PSMA6, ERP44, RPL13, EIF4A3, EPB41L2, MYL7, NID1, SSR4, PROC, LMNB2, PGAM1, HNRNPAB, PHB2, DIABLO, RAB10, MAMDC4, ETFB, MCU, GOT1, NPEPL1, FLOT1, LONP1, COX7A1, PEA15, HSPD1, GCLM, EIF3J, KPNA3, EIF3E, ARPC4, RPSA, CNN3, SEC24D, GPI, MTHFD1, FXR1, GATD3, SRSF1, IAH1, GNAS, PDCD6IP, APPL1, ATP2A1, MAT2A, MYBBP1A, BCAT2, LMO7, MYBPH, FBN1, HRG, ISOC1, AHSA1, GARS1, MOB1A, OLFML1, RAD23A, LMAN2, S100A10, CNIH4, COPG1, ABLIM2, COX7A2L, TUBB4B, HK1, COPA, ACADM, SEC61G, STAT3, GMPR, LRPPRC, CRAT, CTSB, LSMEM2, NDUFA1, ANKRD1, TNNT2, CRYAB, ARHGDIA, RPS6KA3, B2M, NAXE, PCBP1, ACADS, NDRG2, SSB, CISD1, KLHL41, NCEH1, EIF1, ATP5F1A, MYL6B, GPX1, EML2, U2AF1, RPL35, MYLK2, SEC23A, ALDH7A1, ADPRHL1, HSPA5, SLC25A20, EEF1A1, RPS4X, HIBCH, CZIB, PYURF, MYOZ2, CLTC, FDPS, ATP5MK, MAP2K6, TXLNB, PSMD8, ACTR2, DHRS4, RPL32, COL6A3, RPL30, DCLK1, TMCO1, PEBP1, ANXA7, UBXN4, SYNM, PSMB3, GPD2, JPT1, NAA10, PHB1, RPL10A, LMCD1, SCFD1, CA1, MYOZ3, SDHB, C4A, PSMB6, RDX, COQ3, PRDX2, HSP90AB1, ETFA, TMX3, GALK1, IMPA1, BDH1, CKM, VTN, OBSL1, PITPNA, KTN1, SVIL, ATP5PD, PDHX, THBS4, RAD23B, ZYX, SNRPD3, TMOD4, ACTN2, OPA3, RPL18A, PPFIA3, NDUFA10, ATRX, PLAA, ERLIN2, SLMAP, GPD1L, DUSP29, NEB, DYNLRB1, FHL3, ALDH4A1, MYH13, EPRS1, CYB5R3, NDUFA7, TINAGL1, RTCA, BLMH, ABRACL, ECPAS, PSMB2, PDCD6, RPL28, CORO1B, TFRC, DHRS7, ACO2, COXFA4, CACNB1, PLS3, SPTB, RPLP2, UGP2, RPS11, GIMAP4, PPP2R1A, IDH3B, FKBP15, ITIH1, EMD, SNTA1, RPS16, EML1, ESD, CCT2, MYL10, PFDN5, MAPRE3, AMBP, NNT, TMEM109, HNRNPDL, ALDOA, VAT1, ANXA11, PPIA, NDUFB7, CCT6A, GAPDHS, FGG, MYH3, XPO1, HDGF, RPL3L, BCAM, PPP3CA, RBM14, SYNPO2L, MYL3, CTSD, ECH1, PDLIM5, DYNC1H1, HDLBP, CFI, CCDC43, NARS1, PTRHD1, PRMT1, GPS1, RTCB, STRAP, LPP, H2AC12, HNRNPA3, NDUFB6, MYH4, COL6A6, XIRP2, TBCB, COL12A1, SNRPD2, TRIM72, NID2, COX6A2, COX17, EIF4G2, CDNF, DNAJA2, RPS12, RCN1, GLG1, COQ10A, PLEC, RPA2, SUGT1, ATP5F1C, MEMO1, SGCD, ITGB1, DES, COQ6, PDIA3, ASAH1, FKBP4, GPD1, ACTB, AFG3L2, MAP2K2, RPS28, PSMC1, KPNA4, LETM1, ALDH2, IL18, NUTF2, TOMM70, ILK, CBX3, RPS23, LRP1B, JSRP1, HSDL2, NPLOC4, KLHL31, GLRX5, FH, FLOT2, TXNDC5, PDAP1, PARK7, EIF2S1, DDAH1, CKAP4, GANAB, HEBP1, PMM2, CCT8, CS, HADH, RAB6A, SULT1A3, RTRAF, NAMPT, MPC2, RPS18, CUL2, FETUB, LAMA4, HSD17B12, ACSS1, PRKAB2, FBP2, PCCB, P4HB, BAG2, PPID, COL5A2, SERPINB1, ACO1, SCPEP1, PREP, COL5A1, C9, UBE2L3, ACADL, CTBP1, SNX12, ANXA6, PTGES3L, COL4A1, PPP3CB, EHD2, NUCLEOLIN, PPP1CB, NPEPPS, SLC25A12, PFDN2, CYB5B, SMPX, UGDH, SRI, NUCB1, NDUFB4, TST, CORO1C, SERPINC1, RBM3, VAPA, DIAPH1, TSFM, PUF60, PRDX5, THBS1, RYR1, NDUFS3, TOMM22, IPO5, SEC23IP, TMSB10, MLF1, MYOZ1, CACNA2D1, ASPN, YBX3, SNRPE, PPM1B, MANF, NDUFB8, NAP1L4, DDB1, APOBEC2, UTRN, SEPTIN11, USP5, PYGL, FAH, PACSIN3, TRDN, SEC13, ATP5F1B, VARS1, CLINT1, ACTBL2, AEBP1, AK1, UMPS, PDIA6, RPL23A, AAMDC, BTF3L4, SNX3, GSPT1, LMOD3, PAFAH1B1, PRPS1, TXN, SH3GLB1, ABCF1, RPL22, ADIPOQ, ALB, ACAA2, HAGH, MATR3, HNRNPA2B1, NT5C2, NDUFA6, TUBB4A, RBX1, RPL31, ACYP2, RNF123, APOOL, FUS, RPL7A, COL4A2, AHNAK, ARF3, PAK1, CFL1, ADD3, GOT2, RAB5B, ARHGDIB, RAP1GDS1, CARNS1, ARHGAP1, NEXN, DCAF8, TIMM13, CTSZ, EEF2, VDAC2, ATP5MG, TTC9, LDB3, DSP, SIRT2, THOP1, CST3, HSPA6, LRP1, PSMC4, RPL5, ARL6IP5, CALU, RBMX, SH3BGRL3, ATR, TNNT3, ACOT13, FKBP10, FLNC, CAP2, PPP1R12A, COPZ1, LGMN, IGFN1, AK2, ILF3, CCT4, COPB1, EIF3I, LASP1, CAB39, TMOD1, PABPC4, HSPB1, EIF2S2, PHKB, SLC25A3, MFAP5, FGA, ALDH1L2, TMED9, TRIM55, COL24A1, RPL36, ABHD11, KIF5B, ANXA2, PSMC5, PRKACA, LAP3, PPP1R27, PABPC1, SNU13, SNTB1, TWF2, DMD, RAB14, GRB2, VPS29, SYNPO2, PSMD1, CKMT2, PDLIM4, PITHD1, KCTD12, SEC22B, MYH15, ADRM1, NMT1, PRKAR1A, TTR, BOLA3, ITIH2, STIP1, ANK1, ATP2A2, ACAD8, PDP1, APOA1, MYL2, COPS6, NHLRC2, THY1, OGDH, TXN2, METAP1, PKIA, ECI1, FAM162A, DCPS, TIMM9, MACROD1, COQ9, DHRS7C, OGN, U2AF2, YWHAQ, HNRNPF, UFM1, HINT1, NXN, DUSP3, KYAT1, UBA3, PSMB1, SCRN3, S100B, ELOB, CAVIN4, HNRNPM, SMTNL2, CELF1, RPS9, STAT5B, KHSRP, MAP4, FLII, CMBL, CAMK2A, L2HGDH, PVALB, MICOS13, NDUFB10, ARPC5, CSNK2A1, HNRNPK, LMNA, LMAN1, UBE2M, MYH2, AP2A1, MARCKSL1, KARS1, RABGGTA, COX4I1, VCP, ABCE1, CAPN2, MLIP, DAZAP1, ATP5MF, BLVRB, SGTA, CYB5A, ADH5, ATP5PO, ME1, CLIC1, HSPA4, APOE, COX7A2, CYRIB, FABP3, NEURL4, FECH, MYO18B, TPD52L2, HSPG2, RPS25, PSME1, TFG, PDHA1, SEPTIN7, RPS13, IST1, HHATL, LGALSL, AK3, APMAP, EIF4A1, MTX2, EEF2K, HSPA9, GLOD4, JPH1, LYPLA1, S100A6, TF, PFDN1, PSMA5, DDOST, NDUFA9, ADSS1, FUNDC2, LUM, DTNA, ECHS1, ACY1, NAP1L1, EEF1A2, NT5C3A, DHDH, NDUFA8, CSRP3, DYNLT1, HSD17B4, RPL8, SKP1, MT-ND3, PSMC3, DYNC1LI2, SPR, CAPZA1, BGN, MRC2, CHCHD3, DNPEP, FLNA, SMTNL1, RAN, DPT, H2BC11, HSP90B1, UQCR10, PPIF, JUP, GSTK1, CRIP2, IDH2, CNDP2, NDUFS7, SET, CORO6, RPS17, ALDH1A1, EIF3F, LGALS3, PPP1R1A, CA2, CHMP4B, RAP1A, EIF3A, VDAC3, IDH1, CPT2, LAMC1, PKM, DYNC1I2, GLRX3, HPRT1, PSMB4, ACTN4, SYNC, MYADM, LSM3, ACTN1, CBR3, PRDX1, A2M, EIF1AX, LMNB1, CEP250, GDI1, CRYL1, RUFY4, TRIM25, PBXIP1, HBB, COQ5, SGCA, ATP5PF, TALDO1, RPL36AL, REEP5, PPP1R7, USP14, RAB5C, TAGLN, CFB, EEF1B2, AP2M1, MTARC1, RPLP0, CFL2, HPX, PTGES2, RTN2, RAC1, PPP2R2A, VPS28, MYL11, BASP1, EIF4G1, MSRB3, MAP1B, HSPB2, TNNI2, SQSTM1, CAMK2G, PPP1R12B, PSMA4, RPS2, PRKAG3, NDUFB5, PHKA1, RPL29, PRPF19, STMN1, EIF4A2, ADSL, CAPZB, ENAH, TPD52, COQ7, TUBB6, BAG3, SDHA, MYL1, FUBP1, RPS3A, TPM2, CALM2, CAPN1, TKT, MLEC, G3BP2, PURB, MDH2, PXN, AHCY, MAPK14, MT-ND1, TNNC1, SPTAN1, NT5C1A, ATP2A3, COPB2, PTBP1, UBE2V1, COL6A2, GAPDH, FASN, AKAP12, NME1, RSU1, ATP6V1A, PLIN1, ALPK3, LRPAP1, OCIAD1, COX6B1, ASRGL1, DCXR, SORBS1, HNRNPC, SAR1B, F2, ELAVL1, PPA1, FAM120A, PPP1R3A, RPL6, USO1, ARPC2, MDH1, DYSF, PSMC2, DDX6, C4BPA, NAE1, DDAH2, RAB2A, SCP2, COPS3, GLIPR2, GBP1, LYPLA2, NES, PRDX4, TTLL12, DBN1, MYH7B, CNN1, WDR46, DCTN1, RRAS2, ATL2, TXNRD1, AIMP2, RPS10, SMYD1, TPM4, ACP1, RBM15, PSMA1, MYPN, BDH2, MYH7, PTPA, OSTC, ALDOC, GLUD1, UCHL1, PSMA2, DPY30, PDLIM1, ARPC3, FMOD, PDCD5, LANCL1, PSAP, FSD2, ME3, PDLIM7, SYNPO, MICU1, PRKAR2A, MYL9, TRIM28, PURA, CAVIN1, KPNA1, HADHA, GSTZ1, PTGES3, QARS1, SUCLG2, HSBP1, ERP29, CSRP1, EIF4EBP1, CAMK2B, DENR, HHIPL1, MT-CO1, AKR1A1, DARS1, SERPINF1, PGAM2, MT-ND5, DCUN1D1, ENDOD1, LSM2, FARSA, RTN3, GLO1, S100A11, ACLY, CALR, ATXN2, GLRX, NIT1, ARCN1, C8A
